Paper: PMC11960252
Source: Rummagene, which extracts columns of genes from supplementary tables. Genes are given as human symbols even where the study used another organism, and not in the table's order.

Column: 42494_2023_Article_118.nxml-Table_1-Pathogenic_gene
Genes (5): CHD2 GABRA1 GABRG2 SCN1A SLC2A1
